Paper: PMC7803129
Source: Rummagene, which extracts columns of genes from supplementary tables. Genes are given as human symbols even where the study used another organism, and not in the table's order.

Column: joph2020-8850309.nxml--Layers
Caption: statistically significant in C2 and C4 regions of the deep retina (P < 0.05, **Table 5**)  Dbox in the superficial and deep retinal capillary layersSCPC1C2C3C4C5C6STINDCP
Genes (7): ACE, C2, C3, C4A, C5, C6, TBXT
